Paper: PMC11285631
Gene lists read by software from the paper's tables and supplementary files (Rummagene). Names were converted to human gene symbols, whatever the organism studied; row order is not kept.

Column: Data_Sheet_1.xlsx-3_2207_Model_SNP_Info-Unnamed_4
Genes (746): A1CF, AAK1, ABCA1, ABCA13, ABCA4, ABCB4, ABCC1, ABCC4, ABCC8, ABCG2, ABL1, ABL2, ABLIM1, ACAP1, ACTN2, ACYP2, ADAM10, ADAM2, ADAMTS16, ADAMTS3, ADAMTSL1, ADARB2, ADGRB3, ADGRF1, ADGRL3, ADGRV1, ADH7, AGBL1, AGBL3, AHSA1, AK3, AKAP6, AKR1C8, AKT3, ALAD, ALDH1A2, ALDH1B1, ALPK2, ALPL, ALX4, AMFR, ANGPT4, ANGPTL4, ANK2, ANKRD33, ANKRD44, ANKS1A, ANO2, ANO5, ANXA3, AP2A2, APBB2, APOE, APP, ARAP3, ARHGAP25, ARHGAP44, ARHGEF16, ARHGEF3, ARHGEF4, ARID1B, ARL15, ARMC2, ASB3, ASIC2, ASTN1, ASTN2, ATF1, ATG4C, ATG5, ATP10B, ATP2C1, ATP6V0D2, ATP8A2, ATP9A, ATRNL1, ATXN7L1, B4GALNT2, BABAM2, BACE1, BAZ2B, BBS2, BBX, BCAS1, BCL2L14, BEAN1, BNC2, BRDT, BRINP1, C4BPA, C6orf132, CA10, CAB39L, CABCOCO1, CACNA1A, CACNA1C, CACNA1E, CACNA1S, CACNG2, CACNG5, CADM4, CADPS2, CAMK1D, CAMK2D, CAMTA1, CAP1, CAPN14, CAPZB, CARD14, CAT, CATSPERT, CBR4, CCBE1, CCDC146, CCDC178, CCDC6, CCDC68, CCDC88C, CCDC89, CCDC90B, CCNJL, CCR3, CCSER1, CD101, CD47, CD5L, CD96, CDA, CDC42BPB, CDH12, CDH13, CDH18, CDH4, CDH8, CELF2, CEP164, CEP350, CEP57L1, CEP85L, CES3, CFAP90, CFAP95, CHIA, CHRM3, CLSTN2, CLU, CNTN4, CNTN6, CNTNAP2, CNTNAP5, COL13A1, COL23A1, COL25A1, COL4A2, COL5A1, COL8A1, COLGALT2, CORO1C, CORO2B, CPAP, CPEB1, CPM, CPNE3, CPXM2, CRY1, CRYBG1, CRYBG3, CSGALNACT1, CSMD1, CSMD2, CSNK2A2, CSTPP1, CTBP2, CTDSPL, CTNNA2, CTNNA3, CTNNBL1, CTRB1, CUBN, CWF19L2, CYFIP1, CYP1A2, CYP4F12, CYRIA, DAB1, DAGLB, DAPK1, DAPK2, DCLK1, DENND10, DEPTOR, DGKB, DGKH, DGKI, DHRS3, DLG2, DLGAP1, DLGAP2, DMAC1, DNAH11, DNAH14, DNAH8, DNER, DNM3, DOCK1, DOCK2, DOCK4, DOCK7, DOP1A, DPP10, DPP6, DRAM1, DSCAM, DTX4, DYNC1LI1, DYNC2I1, DZIP1L, EDAR, EDN2, EEPD1, EFEMP1, ELMO2, EML1, ENTREP2, ERC2, ERCC2, ERG, ESM1, ESR1, ESRRG, ETNK1, ETNK2, EXOC2, EXOC4, EXPH5, EYA1, EYA2, FAM114A1, FAM124B, FAM13A, FARS2, FAXC, FBLN1, FBXL17, FBXO42, FCAMR, FGF14, FGGY, FHAD1, FHIT, FHOD3, FLNB, FLT3, FMN1, FMN2, FOCAD, FOXRED1, FRAS1, FRMD4A, GAA, GALNT13, GALNT17, GALNTL6, GARNL3, GCK, GCNT1, GCNT4, GDF10, GFM1, GHITM, GLI3, GLMP, GLRB, GLYAT, GNG4, GPBP1, GPC5, GPC6, GPLD1, GPR156, GPR161, GRIK2, GRIN2A, GRIN3A, GRM4, GRM5, GRM8, GUCY1A1, GULP1, GYG1, H2AC6, HAPLN1, HAPSTR1, HDGFL3, HECTD4, HHAT, HIKESHI, HIVEP2, HNRNPA1L3, HOMER2, HP1BP3, HPS5, HPSE2, HSPA12A, HSPB8, ID1, IGF2R, IGSF9B, IL1R1, IL20RA, IL24, IL2RB, ILRUN, IMMP2L, IQGAP2, IQSEC1, IRAG2, ITGA11, ITGA4, ITGAE, ITSN2, KAZN, KCNA2, KCNB2, KCNIP1, KCNIP3, KCNIP4, KCNJ5, KDM4B, KDM4C, KIAA0825, KIF18A, KIF21B, KIF26B, KIF6, KLF12, KLF3, KLHDC4, KLHL3, KMT5B, KNSTRN, KRT7, KSR2, LAIR2, LARP1B, LCLAT1, LCORL, LDB2, LDLRAD4, LIMD1, LIN28A, LMX1A, LPCAT1, LPP, LRAT, LRFN2, LRGUK, LRIG1, LRIT2, LRP1B, LRRC37B, LRRC3C, LRRC7, LSAMP, MACROD2, MAD2L1, MAGI2, MAML2, MAP1B, MAP3K8, MAP6, MAPK14, MARK3, MAST4, MBD1, MCOLN2, MCTP1, MCU, MCUB, MDM4, MED12L, MEF2C, MEGF11, MGLL, MGMT, MGST3, MICAL2, MICU2, MLLT3, MMP15, MMP16, MOB1B, MOB3B, MPHOSPH6, MPPE1, MPPED2, MRC2, MROH2A, MS4A3, MS4A4A, MS4A6A, MTCL1, MTFR1L, MTMR4, MTUS1, MTUS2, MUC6, MXRA7, MYO16, MYO1D, MYO1E, MYO5B, MYO6, MYT1L, NAALADL2, NALF1, NAV2, NBEA, NCAM1, NCAM2, NCEH1, NCMAP, NDEL1, NDUFA12, NECTIN2, NEDD4L, NELL1, NETO1, NFASC, NFU1, NIM1K, NINJ2, NIPBL, NKAIN2, NLGN1, NLRC5, NOD2, NOS1, NOS1AP, NPAS3, NR3C1, NRCAM, NRG2, NRG3, NSMCE1, NTM, NTRK2, NTRK3, NUDT9, OLFM1, OOSP4B, OPCML, OR2A5, OR2AG1, OR4X1, OR8K1, ORC3, OSBPL1A, OTUD7A, OXR1, PABPC1, PACRG, PACSIN2, PAK5, PALM2AKAP2, PARD3B, PBX1, PCBP3, PCCA, PCDH15, PCDH7, PCDH9, PCED1B, PCM1, PCNX2, PDE10A, PDE1C, PDE6A, PDGFC, PDGFRB, PDIA5, PDK1, PDLIM1, PGLYRP4, PHF2, PICALM, PIK3C2B, PINK1, PIP4K2B, PLA2G6, PLCB1, PLCL2, PLD5, PLEKHA6, PLEKHA7, PLEKHG1, PLXNA4, PODXL2, POLD3, POLR2B, POLR3B, POMGNT2, POTEA, POU2F3, PPL, PPM1H, PPP1R2, PRDM12, PRDM16, PRDM5, PRDM6, PRKAG2, PRKG1, PRKN, PRPF3, PSME4, PTBP3, PTER, PTGIS, PTPDC1, PTPN3, PTPRD, PTPRE, PTPRG, PTPRJ, PTPRM, PTPRT, PXDC1, PXDN, PXYLP1, R3HCC1L, RAB11FIP4, RAB27A, RAB31, RABGAP1L, RABIF, RAC1, RAD18, RASAL2, RASGRF1, RASGRF2, RBFOX1, RDX, REDIC1, RFLNA, RGS5, RGS6, RGSL1, RIC8B, RIMBP2, RIMS1, RIN2, RNASEH2B, RNF150, RNF216, RNF24, RNLS, ROCK2, RORA, RPAP1, RPL39L, RPS14, RPS6KA2, RRP12, RSPH1, RUNX1, RXRG, RYR3, SAMD12, SAMSN1, SBNO1, SCAMP2, SCG3, SCN2A, SEMA3A, SEMA3E, SEMA4D, SEPTIN14, SEPTIN3, SETBP1, SFSWAP, SGCG, SH3RF1, SHC3, SHC4, SHISA6, SHISA9, SHROOM3, SIDT1, SLC10A7, SLC12A6, SLC13A3, SLC15A1, SLC15A4, SLC1A3, SLC24A4, SLC25A21, SLC30A8, SLC31A1, SLC35F3, SLC4A4, SLC60A1, SLC6A11, SLC9A9, SLCO1A2, SLCO1B1, SLCO3A1, SLIT2, SLIT3, SMAD3, SMG1, SMG7, SMOC2, SMYD3, SNTB1, SNX1, SNX29, SORCS1, SOX6, SP100, SPAG16, SPDL1, SPDYC, SPIRE1, SPOCK3, SPTLC2, SREBF2, SRSF8, SSBP2, SSUH2, ST18, ST7, ST8SIA2, STAB2, STK32A, STK32B, STK33, STXBP5, SUMF1, SUSD1, SUZ12, SV2B, SVOPL, SYNE1, SYNPO2, TACC1, TAF1B, TAF3, TAFA2, TAMM41, TARS3, TC2N, TCEANC2, TENM3, TENM4, TENT2, TEP1, TGS1, THADA, THEMIS, THSD4, THSD7A, THSD7B, TLN2, TM9SF3, TMC2, TMEM117, TMEM131L, TMEM132D, TMEM163, TMEM169, TMEM196, TMEM219, TMEM244, TMEM266, TMEM38A, TNN, TNPO1, TNS3, TOMM40, TOR1AIP2, TPST2, TRABD2B, TRAF3, TRAK1, TRAPPC9, TRDN, TREM1, TRPC4, TRPV1, TSHZ1, TSPAN13, TSPAN18, TTC6, TTLL8, UBE2D1, UBN1, UBR4, UEVLD, UGGT2, UGT2A1, ULK3, UNC13B, UNC13C, UNC5B, UNC5C, UNC93A, UPF1, UPP2, USH1C, USH2A, USP10, USP16, USP29, USP43, USP6NL, USP8, UTP23, VANGL1, VAV3, VCL, VGLL4, VPS13B, VPS13D, VPS26B, VPS53, WDR19, WDR20, WDR70, WNT2, WRN, WWOX, YPEL2, ZBTB16, ZFHX3, ZFPM2, ZMIZ1, ZNF16, ZNF425, ZNF431, ZNF546, ZNF569, ZNF638, ZNF831, ZP1, ZSCAN31

Column: Data_Sheet_1.xlsx-4_149_Model_SNP_Info-Unnamed_5
Genes (64): ACAP1, APOE, ASB3, BIN1, CACNA1A, CACNA1C, CACNA1E, CAPN14, CAPZB, CBR4, CCBE1, CNTNAP5, CR1, CRYBG1, DSCAM, EFEMP1, ESRRG, ETNK1, FARS2, FOXRED1, GLI3, GUCY1A1, H2AC6, IGF2R, IL2RB, KCNB2, KDM4B, KIAA0825, LRP1B, MED12L, MEF2C, MYO16, MYO5B, NBEA, NECTIN2, NELL1, OOSP4B, ORC3, PABPC1, PDK1, PLCB1, PTER, PTPRD, RBFOX1, RIC8B, RIMBP2, RPL39L, SHISA9, SLC24A4, SLC30A8, SMOC2, SNX29, STK32A, STON1, TAMM41, TENM3, TMEM266, TOMM40, USH1C, VCL, ZMIZ1, ZNF16, ZNF831, ZSCAN31
